Paper: PMC7504841
Source: Rummagene, which extracts columns of genes from supplementary tables. Genes are given as human symbols even where the study used another organism, and not in the table's order.

Column: 12966_2020_1009_MOESM1_ESM.docx-0-
Caption: experienced librarian and the review team. The data search was conducted on 29th August 20**1**  Additional file 1. Search strategy by database
Genes (19): FAU HTR1E PSMD1 RPS13 RPS15 RPS16 RPS17 RPS18 RPS19 RPS20 RPS21 RPS23 RPS24 RPS25 RPS26 RPS27 RPS28 RPS29 RPS5
